Gene lists read by software from the paper's tables and supplementary files (Rummagene). Names were converted to human gene symbols, whatever the organism studied; row order is not kept.

Genes (524): ENPEP, SPTA1, RPL30, NMU, TERT, IFNGR1, EIF4B, SIVA1, RRM2, CD1D, RLN3, RRM1, RNMT, POLR1H, HTR3A, TUFM, IMP3, HSP90AA1, RPS6, PIK3R1, RERE, MDK, TOP1, SEM1, PSMB4, DAPK1, EIF3A, RBX1, NFKBIA, TCP1, CANX, CDC42, STAT2, IL27RA, TNRC6A, RPS6KA5, PPP3CA, RPL32, TRADD, PSMD6, JUN, NR3C1, KRT71, FARS2, RBM5, RPS12, RPL37, TUBG1, BLTP3A, RUNX1T1, UCN, RIPK3, H2AC14, RPL27A, STRIP2, TPO, PARN, RPL31, PLK1, ITGA1, RPL23, EIF3E, POLR3A, CCT2, TBK1, PRDM6, YAP1, PRKCSH, HGF, PSMD11, PSMB8, TUSC3, RACGAP1, TBL1Y, HIF1A, MAP3K7, POLR2B, SNRPD2, PSMD10, MCM8, HK3, HNRNPM, SNRPB, SLMAP, HDAC8, MRTFA, MAZ, SIRT6, KLF6, SNRPA, REST, ETF1, IL3, TNPO1, RPL12, UBE2E1, EIF3L, TLR3, KRT5, MYBL1, SUV39H1, ZMAT2, RBM8A, VMP1, PSMD8, HSPA1L, TGFBR2, DFFB, OSGEP, MMP3, HERC5, TUBB4B, UHRF2, SEL1L2, MEF2C, PFDN5, H2AC19, FOSL1, KAT5, SNAPC4, LIFR, POLR2K, YBX3, PRIM1, SMARCC2, TRPA1, BIRC5, HDAC3, DSG1, HCLS1, PIAS4, WWOX, SYK, RIPK1, PPP3R1, RANGAP1, MAPK10, TOP2B, USP18, ZBP1, MYD88, UBXN7, RPL39, GAS2, IL13RA1, HR, POLR3K, KLF1, SF1, RWDD3, TNFRSF1B, RAD51, SRRM2, IFNG, PPP2R5C, PRKACA, RPS27L, TRAF3IP3, NR1D2, MKKS, EIF5B, RPL28, TUBA1B, PAX5, PGM1, PSMC2, PAN2, RAC3, RPS15A, SUZ12, PPP1CC, RPL7, SF3B1, PPP4C, RUNX2, PPP2R5E, PPP2R1B, SUPT16H, PSMB10, IL23R, GNRH1, MRPS5, KAT8, CCT3, BIRC2, LDB1, RPL24, GATA4, CASP6, PRKCD, RPL37A, SNAPC3, HES1, SGO1, H2BC9, SMAD3, SPARC, MYB, MCMDC2, DUOX2, MRPL11, RPL14, RAD54L, GAPDH, PUF60, RPS10-NUDT3, MET, ZGPAT, OPRD1, TLE4, STAT1, ORC3, POLA1, SNCA, HNRNPH1, JAK1, TNC, WDR77, SMG9, CCT8, PIAS2, TNRC6B, FAU, SAP30, TGS1, PRKCA, GANAB, MRPL22, TBL1XR1, RPS14, USP33, VLDLR, TOP2A, EIF5, CASP3, RPL27, GATA2, SMARCA1, CCT5, CTTN, RPS7, ZNF148, KDM1A, RPL13, POLE2, RPL18, TUBB4A, TAX1BP1, RFC5, SIKE1, TUBB6, EEF1G, TARS1, SENP1, RPL3L, RPS15, TUBA1C, H2AC17, TCEA1, HARS2, H2AC8, KRIT1, RPS24, RPA4, CCT6A, KLF13, MECOM, MNAT1, PIK3CA, FOS, HNRNPUL1, H4C16, RPL11, TPR, PTGES3, SNRPN, STRN3, HDAC1, LAMTOR5, SFSWAP, TXNL4A, CDKN1A, RYR2, CD74, RALGDS, TCF7L2, POLA2, PCNA, HMOX1, RPSA2, NEDD8-MDP1, IKZF1, ILK, GRM5, RPL41, IGBP1, USP20, RIOK2, KRAS, RPS3, XBP1, MAML1, HRH1, PRKCQ, PSMC5, SF3A3, MYBL2, IRF9, PRKD1, TUBG2, H2BC3, ZFR, ILF2, OXT, PHF12, RAF1, RAD1, WWTR1, RPA1, RB1, TGM2, PABPN1, EIF4A3, WDR18, HLF, PTPA, PSMD14, SRSF1, SLC2A7, SMARCC1, ROCK1, PSMA4, HSPA2, PSME1, MRPS18A, KRT74, WDR38, RNF31, PRPF19, YWHAH, TP53, STAR, MRPL12, RPS18, SEC24D, IL33R, POLR3H, RPS21, RPL36, RLIM, SMARCD1, SSRP1, MMP1, TRIP12, CCT4, DSG2, XPA, NPPA, BIRC7, PRLR, TNS1, MAL, RFC4, TXNDC9, ZC3H13, RPS6KA1, WDR73, UCP1, MRTO4, SMC4, HNRNPL, UBE3A, GTF2I, POLE, RHOC, MMP2, HSPA12A, RPL35A, MAPK13, PRKCG, TAF4B, SH3KBP1, UBE2C, HSPB1, USP7, IMPDH2, RUVBL1, PDF, NCBP1, SSU72, PPARGC1A, OLR1, H2BC17, GRIPAP1, PRDM4, GRPEL2, IL6ST, UPF1, MCM7, MRPS6, UBLCP1, RPL22, PHF21A, NOTCH4, RAC2, TGFB1I1, PPM1J, SAA2, USP10, URI1, ZFR2, NFATC3, VDR, TREX1, UNC5A, RPL34, SEC61A1, HDAC6, TNNC1, LIF, RBL2, IL2RA, ZMYM2, MOGS, PSMB5, TCEA2, IGFBP1, JUNB, RBPJ, POLR3G, ORC6, PSMC3, MAPK12, TNFRSF11A, EFTUD2, CCT7, SVIP, MMP13, HTT, PTGDS, SF3A2, PAPOLA, TSFM, MED1, TRPC6, TJP2, RAD23A, IL3RA, RPL26, PCBP2, RASSF5, MAP3K11, PRDM1, PEX19, USP19, SRSF11, RPL35, PPP4R2, SRSF6, PTGES, RPS13, PPOX, CASP9, KAT6A, HLA-C, FOXO3, ORC1, GSK3B, RFC3, SOCS1, IL4R, EIF3J, NCOR2, RPS4X, SRP68, PCK1, MAFB, RPS29, RPS5, RPRD2, UNC45B, RILP, H2AC1, EIF4E3, SPI1, RPN1, MMP14, EIF4E2, CFLAR, GSPT2, IL9R, PRKCB, HSF4, SSNA1, MDM4, SFI1, LGALS3, UPF3A, TNPO3, ISG15, EIF3K, HFM1, TLE1, RPS23, MED21, SSR1, PSMB9, SDC2, PDCL2, RNF14, TP63, MDM2, STAT4, POLR3F, ID1, CD3D, GMPS, UGT1A6, GCG, SNRPB2, LATS2, SSR2, PPP2R1A, RPS6KB1
Column: Table_3.docx-0-name
Caption: play a key role in CD8+ T cell exhaustion (Figure 3B, Figure S1C and **additional file: Table 3**)  Click here for additional data file

Paper: PMC8381053
